Source: Rummagene, which extracts columns of genes from supplementary tables. Genes are given as human symbols even where the study used another organism, and not in the table's order.

Genes (40): SELP, VANGL2, ZFP36L2, BCL2, SLC9A9, BAMBI, ERBB3, TTK, ADAM33, CACNA1H, EZH2, CHRD, HDAC2, B3GNT5, NTN4, MFGE8, WWP1, RAD21, MXRA8, GATA3, STK32B, INTS4, TBX3, LIMCH1, TGFBR2, HLA-DRA, MARCKSL1, RNF43, DACH1, FOXA1, TCF7, EOMES, BIN2, ETV6, TBC1D10C, PLK2, GJB3, STIL, ERBB2, VIM
Column: 41598_2020_Article_60845.nxml--Gene
Caption: that geneEXPLORE predicted many oncogenes and tumor suppressor genes with high prediction accuracy (Table **1**)  Best predicted 20 oncogenes and 20 tumor suppressor genes by geneEXPLORE(a) OncogeneaERBB2VANGL2BCL2CACNA1HETV6CHRDNTN4EZH2STK32BMFGE8ERBB3SELPTCF7BAMBISLC9A9PLK2HLA-DRASTILVIMGJB3(b) Tumor suppressor genesaGATA3FOXA1TBC1D10CBIN2INTS4EOMESWWP1TBX3ADAM33DACH1ZFP36L2TGFBR2RNF43B3GNT5LIMCH1RAD21MXRA8TTKHDAC2MARCKSL1

Paper: PMC7054398
